Paper: PMC10135408 (part 4 of 4)
Source: Rummagene, which extracts columns of genes from supplementary tables. Genes are given as human symbols even where the study used another organism, and not in the table's order.

Column: peerj-11-15231-s007.xlsx-DSGs_in_each_comparison-DSGs_shared_between_Brain_and_Liver
Genes (383): SH3BGRL ECI2 ATXN7 DNAJC12 PDK2 HDAC5 BMERB1 SCARB1 MFF GARNL3 KAT2B ARL6IP4 IFT20 NDUFB6 SRRM2 DMAP1 NR3C1 OGDHL GSTM1 QKI RETREG3 ATN1 NCAPH2 ERICH1 HNRNPM ALS2 PRXL2A IDH3G GNAS RNF123 UBE2G1 PSMB3 GOLGA2 DNAJC16 SAE1 NAXD RPL34 MRAS AKAP8L NNT AUTS2 TPT1 DDX46 SEC11A MTRR SALL1 SLC35H1 HNRNPA2B1 ATP11C EIF4G1 SUMO2 AFTPH HNRNPH3 RANBP3 THAP3 OSER1 SNX2 DELE1 EIF4G3 EPHA10 BACC1 RCN3 MTG1 EXOC1 OSBPL1A LDB2 CXADR SORD ASH1L NIT2 BSDC1 RCE1 SRSF5 CARD19 CAMTA1 MOCS2 PAPOLA DCAF11 EIF4A1 BTF3L4 PCBP2 ADPGK EIF2S3 TSEN34 CYRIB TXLNA RIPOR1 CDK19 IFI27L1 ZMPSTE24 TMEM59 RPL22L1 CRCP AFDN AGAP3 ZDHHC1 PIGX MLLT10 CHKA CHPT1 EMG1 MRPL52 UBE2H RBM26 TREX2 HSD3B7 SP3 PCNP PCGF3 SUPT6H ATF1 RIDA SLC41A3 PLXNB1 IL11RA PIP5K1C DENND1A SLC35A1 CLK4 SLC19A1 GLT1D1 SNRNP70 ELOF1 FBH1 FMR1 YME1L1 PRRC2A REX1BD NCDN AURKAIP1 FOXRED1 SYNE1 ITIH3 FADS2 FAM3C ZNF106 HNRNPC SLC5A6 HIGD1A PPOX MTSS2 TLK2 ATAD1 TCN2 PCM1 UBB TRIP12 ACTR3B CHTOP CD47 ASS1 HOOK2 MFSD11 ALKBH6 MPP2 PLEKHA5 TOX4 INTS10 ABI1 ACOX1 TRUB2 GGPS1 PISD TCEA1 SORBS1 REEP6 KIN C1orf35 AMY2A CPEB3 RPS25 CYB5A MAN2C1 GTF2A2 DAZAP1 NUDT22 BRD8 SFSWAP IQUB CZIB PSMF1 PHF21A TESK2 MISP ABCC5 JMJD4 NFIB TM2D3 PRELID3B ILRUN RNF130 KYAT1 OSBPL5 AP3S1 UGDH GRAMD4 LUC7L3 KLHDC3 MBIP NCOA6 PRPF38B AKT2 USP5 CCNT1 SDHC OGA WRNIP1 GAREM1 PPP1R11 ARPC1A HNRNPDL TMEM50B SF3B1 CLK2 RAB5C DHPS ST6GALNAC6 SCAMP1 RBM12 ADAM17 RNF126 PTPA RALY KLC1 LGALS1 HYAL1 ELP5 SLC1A2 CUX1 ATRAID ZFAND2A MLF2 PHKG2 YIPF1 SUPT20H PAM OSBPL9 TRMO CCM2 PCBP4 ALDH4A1 CREBRF LRRC8A DCTN1 CYCS CP AKT3 FKBP7 FOXJ3 ZNF276 PCYOX1 ETHE1 DGCR2 RNPS1 MARCHF7 NXF1 NFIC ZNRD2 RWDD3 USP19 CELF1 PIH1D1 MIER2 FDPS TARBP1 IFI27 KDM8 MBD1 STX8 CADM1 CLU SMAD2 PRDX5 PTBP2 TAF9 PPP1R7 TMEM62 GALNT11 TMCO6 RABGEF1 TXNL4A CPNE2 SCLY ST3GAL1 LIN54 MAP2K7 DPY19L4 RTN4 SRSF11 DHX9 CNIH1 NIPSNAP2 NIT1 LENG8 COMMD2 TLE5 UBE2V2 TMEM14C LSM14A PRPF39 PRXL2C DENND10 STK11 PICALM UCHL5 TIGD5 STK25 LDHD SAT2 C2CD2L PCMTD1 USP54 LUC7L NDRG2 MAPK3 PARK7 GSTA4 CAMTA2 FGFR2 HNRNPA1 USP34 GPT JUP BMAL1 CCNL2 ACADVL LSR R3HDM2 PLD3 SLCO1A2 RNF181 PPFIBP1 NOP56 PUS3 SCMH1 POLR2I TFG SLC25A48 WTAP MAPKAP1 ST3GAL4 DCXR BIN1 FAM20B PNP DPAGT1 ABHD5 SPCS1 SHARPIN ZMYND11 RCN2 PACSIN3 SLMAP CLK1 PSMA2 MTDH PBX3 ZZZ3 CACNB4 SETD6 WHR1 SLC22A5 RBM39 RPS18 PPP6R1 PAXX MTA1 ARRB2 PHF1 UBE2D3 VEGFB ALG9 RUFY2 MPZL1 STOX1 ACP1 ZMYM5 UBC FGD6 DPP3 CHCHD3 SWI5 UBAC2
